Source: Rummagene, which extracts columns of genes from supplementary tables. Genes are given as human symbols even where the study used another organism, and not in the table's order.

Genes (10): CCR4, TLR6, IL6, TLR4, CXCR3, IL13, MYD88, CD4, NFKBIA, TLR9
Column: animals-13-00308.nxml--Symbol
Caption: Figure 3. The overall analysis showed seven genes to be upregulated and two downregulated (**Table 1**)  Differentially expressed mRNAs of the innate and adaptative immune genes in horses before and after a high intensity training session. Basal expression (before competition) was set to 0 and the expression fold difference was calculated from that level up or down. The overall analysis changes were calculated using all of the individuals regardless of sex. Changes were calculated for each sex separatelyTLR6CXCR3NFKBIATLR4IL13TLR9CCR4IL6CD4MYD88

Paper: PMC9854435
